Paper: PMC9311316
Source: Rummagene, which extracts columns of genes from supplementary tables. Genes are given as human symbols even where the study used another organism, and not in the table's order.

Column: KONI_11_2101596.nxml--SOC_arm
Caption: and interleukin 4 (IL4), which were associated with poor disease outcomes in DCVAC-treated patients (**Table 3**)  Univariate Cox proportional hazard analyses for OS in EOC patients from the SOC and DCVAC arms in SOV01VariableNCR1GZMAIL4CD4CD3EHLA-DOBGZMBFOXP3
Genes (8): IL10, CD8A, IL6, SMAD3, TGFB1, HLA-DOB, IL15RA, NECTIN2

Column: KONI_11_2101596.nxml--Unnamed_4
Genes (8): IL4, GZMA, GZMB, CD3E, FOXP3, NCR1, CD4, HLA-DOB

Column: KONI_A_2101596_SM3440.docx-4-Immune_population
Caption: Supplemental Material  Click here for additional data file
Genes (7): PTPRC, CD19, MS4A1, CD68, CD3E, CD4, CD8A

Column: KONI_A_2101596_SM3440.docx-4-TH1
Caption: Supplemental Material  Click here for additional data file
Genes (13): TNF, IL12A, CXCL10, CXCR3, STAT4, IFI35, TBX21, IL2RA, IL15, CD28, IL2, LTA, IFNG

Column: KONI_A_2101596_SM3440.docx-4-TH2
Caption: Supplemental Material  Click here for additional data file
Genes (7): IL13, IL6, SMAD2, CCL5, IL4, GATA3, STAT6

Column: KONI_A_2101596_SM3440.docx-4-T_cell_activation
Caption: Supplemental Material  Click here for additional data file
Genes (12): CCL5, CCR4, LTA, CD38, CD40LG, CD28, CD86, CD40, CD80, ICOS, CCR5, TNFRSF18

Column: KONI_A_2101596_SM3440.docx-4-Cytotoxicity
Caption: Supplemental Material  Click here for additional data file
Genes (11): GZMB, GNLY, FLT3LG, KLRK1, FASLG, CTSW, GZMA, FAS, PRF1, KLRD1, KLRB1

Column: KONI_A_2101596_SM3440.docx-4-Immuno-suppression
Caption: Supplemental Material  Click here for additional data file
Genes (15): TGFB1, TIGIT, NOS2, FOXP3, CTLA4, SMAD3, IDO1, SMAD7, PDCD1, LAG3, EOMES, IL10, CD244, ARG1, HAVCR2

Column: KONI_A_2101596_SM3440.docx-4-NK_cells
Caption: Supplemental Material  Click here for additional data file
Genes (25): KLRF1, KLRC1, IL21R, XCL2, NECTIN2, FOXJ1, IFNB1, PVR, MPPED1, PLA2G6, IL18, NCR1, ULBP2, IL15RA, IL12A, IFNA1, GTF3C1, NCR3, CCR4, CD226, CD69, CXCL16, LILRB1, CXCL10, NCR2

Column: KONI_A_2101596_SM3440.docx-4-B_cells_DCs
Caption: Supplemental Material  Click here for additional data file
Genes (11): IDO1, CD209, LAMP3, CCL22, CCL17, TNFRSF17, NPR1, BLK, MS4A1, HLA-DOB, CCL13

Column: KONI_A_2101596_SM3440.docx-5-Parameter
Caption: Supplemental Material  Click here for additional data file
Genes (6): PTPRC, NCAM1, CD19, CD8A, FOXP3, CD4

Column: KONI_A_2101596_SM3440.docx-6-mCRPC_SP005
Caption: Supplemental Material  Click here for additional data file
Genes (87): IL18, CD28, CTSW, EOMES, CCL5, MS4A1, ULBP2, CD86, CXCL10, IL10, NECTIN2, PRF1, ARG1, GATA3, KLRK1, HAVCR2, CD244, LILRB1, TIGIT, CD4, IL12A, IFNG, NCR3, STAT6, LTA, CD3E, CD226, IL6, KLRD1, CD68, TNFRSF18, TBX21, BLK, CD38, TNF, IFI35, KLRF1, CD40, CD80, GZMB, RORC, IL15RA, CD40LG, IL2RA, CCR5, FOXJ1, KLRC1, IL2, IFNB1, IDO1, KLRB1, FOXP3, NCR1, FASLG, TNFRSF17, FLT3LG, IL15, XCL2, SMAD7, CD209, SMAD2, IFNA1, CTLA4, CCL13, HLA-DOB, PDCD1, CXCR3, CD8A, TGFB1, CXCL16, PVR, ICOS, STAT4, CCL22, GTF3C1, GNLY, CD69, IL13, CD19, FAS, PTPRC, CCR4, IL21R, SMAD3, PLA2G6, GZMA, LAMP3

Column: KONI_A_2101596_SM3440.docx-6-NSCLC_SLU01
Caption: Supplemental Material  Click here for additional data file
Genes (86): CD28, CD38, TNFRSF17, TIGIT, CD209, TNFRSF18, CCR4, STAT4, CXCR3, KLRC1, HAVCR2, GZMB, CCL5, GNLY, PLA2G6, CD244, GTF3C1, IFNB1, IFI35, LILRB1, IL2, PTPRC, BLK, KLRB1, CCL13, LTA, PDCD1, ARG1, FOXJ1, IL6, MS4A1, CD4, CD3E, SMAD2, CD40, GZMA, IL18, NECTIN2, IL10, LAG3, IL15, IFNA1, CD68, SMAD3, TGFB1, CD86, FOXP3, XCL2, GATA3, CD80, CCR5, RORC, FLT3LG, CXCL16, CD226, NCR3, ICOS, LAMP3, NCR1, CCL22, CXCL10, CTLA4, IL21R, TNF, ULBP2, PVR, IL2RA, CD19, TBX21, CD69, CD40LG, SMAD7, KLRK1, IFNG, IL15RA, KLRF1, FAS, PRF1, EOMES, STAT6, FASLG, IL12A, CD8A, KLRD1, IDO1, CTSW

Column: KONI_A_2101596_SM3440.docx-6-EOC_SOV01
Caption: Supplemental Material  Click here for additional data file
Genes (87): CXCR3, BLK, CD80, CTLA4, GATA3, CD40LG, IFI35, CD244, CD3E, MS4A1, IL4, NECTIN2, GZMB, TIGIT, IL6, IL13, IL21R, EOMES, TNF, GNLY, IL2RA, KLRF1, IFNB1, CCR5, ICOS, NCR1, PLA2G6, IL12A, KLRC1, IFNA1, LAMP3, IDO1, FAS, IL15, CCR4, FLT3LG, TNFRSF18, FOXJ1, CCL22, FASLG, CTSW, PVR, CD4, CCL5, TGFB1, GTF3C1, ARG1, CD40, GZMA, LILRB1, KLRB1, PRF1, CXCL10, CD69, IL10, KLRK1, STAT6, STAT4, IL15RA, TNFRSF17, CD38, FOXP3, CD8A, SMAD7, KLRD1, PDCD1, IL18, IL2, NCR3, XCL2, SMAD2, IFNG, CD28, CCL13, HAVCR2, CXCL16, CD226, PTPRC, TBX21, LTA, LAG3, CD68, CD86, CD19, SMAD3, ULBP2, CD209
